Paper: PMC3029280
Gene lists read by software from the paper's tables and supplementary files (Rummagene). Names were converted to human gene symbols, whatever the organism studied; row order is not kept.

Column: pone.0015656.s003.xls-TableS3-Table_S3_List_of_dental_development_genes
Caption: **Table S3**  List of dental development genes. (XLS)  Click here for additional data file
Genes (101): BARX1, EGF, TGFB1, CORIN, DLX5, FGF23, FGF3, IFT88, EVC2, TUFT1, SMAD2, MSX1, DMP1, ENO1, CENPH, COL1A2, PITX2, EDAR, FGF4, TCOF1, KLK4, OXSR1, KDM5B, BGLAP, WNT10A, VDR, AMTN, LAMB1, MGP, NOTCH2, EVC, RUNX2, FGF9, ACVR2B, LRP4, TNFSF11, DLX1, OSR1, SHH, DKK1, AMBN, BMP4, LEF1, CSF1, BMPR1A, OTX2, MSX2, SMAD5, NOG, GJA1, ZNF22, PAX9, NECTIN1, FGFR1, SLC26A2, AQP1, AQP3, PAX1, SPP1, DMTF1, DNM2, MMP13, AXIN2, TGFB3, GLI1, GLI2, PMF1, ERBB3, TGFB2, EDARADD, DLX3, MMP14, FGF8, MMP25, ENO3, ESR1, SGPP1, AQP6, FADD, WDR72, ANKRD6, CXXC1, SDC1, GAS1, SMAD1, OSR2, ACVR2A, ERBB4, SOSTDC1, FGFR2, IBSP, DSPP, CTNNB1, FST, DLX2, TBX3, IRF6, ENAM, BMP2, AQP5, MMP20
